Paper: PMC5648286
Gene lists read by software from the paper's tables and supplementary files (Rummagene). Names were converted to human gene symbols, whatever the organism studied; row order is not kept.

Column: pone.0186584.s008.xls-6-b_x_2_0_in_PP-Unnamed_9
Caption: extracellular matrix-related genes was greatly induced in differentiated hBS11 cells (Table 1; S2 and **S3**)  Genes up-regulated during smooth muscle differentiation.Genes whose expression levels were increased by more than 100% in differentiated hBS11 cells are shown.(XLS)  Click here for additional data file
Genes (1698): AARD, ABCA2, ABCA4, ABCA6, ABCA7, ABCC6, ABHD4, ABI3BP, ABITRAM, ABLIM1, ABTB1, ACAN, ACHE, ACKR3, ACKR4, ACP3, ACP5, ACSS1, ACSS2, ACTA2, ACTG2, ACVR2A, ACVRL1, ACYP2, ADAM12, ADAM23, ADAM33, ADAMTS10, ADAMTS13, ADAMTS14, ADAMTS19, ADAMTS5, ADAMTS9, ADAMTSL4, ADCY4, ADCY9, ADGRA2, ADGRB2, ADGRD1, ADGRL1, ADGRL2, ADH1A, ADH1B, ADH1C, ADM2, AFP, AGRN, AHNAK, AHNAK2, AK9, AKR1B10, AKR1B15, AKR1C4, ALDH1A1, ALDH1A3, ALDH2, ALDH3A1, ALDH3A2, ALDH7A1, ALPK2, ALPL, AMIGO1, AMOT, AMT, AMY1C, ANGPTL1, ANGPTL2, ANKH, ANKMY1, ANKRD10, ANKRD29, ANKRD42, ANO3, ANTXR1, ANTXR2, ANXA11, AOC3, APBB1IP, APCDD1, APLN, APOE, APOL1, APOL6, APP, AQP1, AQP11, ARHGAP20, ARHGAP26, ARHGAP44, ARHGEF3, ARHGEF37, ARHGEF4, ARHGEF40, ARID5A, ARID5B, ARL4C, ARL4D, ARMCX6, ARPC4-TTLL3, ARRB1, ARRDC4, ARSA, ARSG, ART5, ARVCF, ARX, ASAH1, ASAP3, ASB16, ASB2, ASIC1, ASIC4, ASPA, ASPNAT, ASPRV1, ASS1, ATF5, ATP10A, ATP1A2, ATP6V0E2, ATP8B2, ATP9A, ATRAID, ATXN1, ATXN3, AXIN2, AZI2, B2M, B3GALT4, B4GAT1, BAALC, BACE2, BACH1, BAMBI, BANK1, BATF2, BBC3, BBLN, BBS1, BCAS3, BCL2, BCL2L11, BCO1, BDH2, BDKRB1, BDKRB2, BEND6, BEND7, BEST1, BEST4, BEX4, BGN, BHLHE40, BHLHE41, BICD1, BKGD, BMERB1, BMF, BMP1, BMP2, BMP4, BMP6, BMPER, BNC2, BNIP3L, BOC, BORCS7, BSDC1, BSG, BST1, BST2, BTBD19, C10orf143, C11orf96, C12orf57, C14orf132, C16orf89, C17orf58, C1QL1, C1QTNF2, C1QTNF5, C1QTNF6, C1R, C1RL, C1S, C1orf167, C1orf198, C1orf21, C1orf226, C2, C3, C3orf80, C4B, C5AR1, C6orf89, C9orf50, CA11, CA5B, CAB39L, CACFD1, CACNA1A, CACNA1C, CACNA1G, CACNB2, CADM1, CADPS, CALCOCO1, CALHM2, CALML6, CAMK1D, CAND2, CAPN3, CAPS2, CARF, CASK, CATSPERE, CBFA2T2, CBLN3, CBR3, CBX7, CCDC102B, CCDC120, CCDC121, CCDC146, CCDC149, CCDC154, CCDC159, CCDC180, CCDC191, CCDC3, CCDC69, CCDC7, CCDC74A, CCDC74B, CCDC80, CCDC92, CCDC93, CCIN, CCL11, CCL26, CCL7, CCN5, CCND2, CCNG2, CCPG1, CCR10, CCT6B, CD14, CD24, CD302, CD36, CD70, CD81, CD9, CD99L2, CDADC1, CDH10, CDH11, CDH13, CDH6, CDKN1C, CDKN2B, CDNF, CDON, CEBPA, CELA2A, CELA2B, CELF2, CELSR3, CEMIP, CEP68, CERCAM, CERS1, CERS4, CERT1, CES1, CFAP410, CFB, CFD, CFH, CFTR, CGREF1, CH25H, CHAC1, CHADL, CHI3L1, CHI3L2, CHID1, CHN2, CHPF, CHRD, CHRDL1, CHRM2, CHST15, CHURC1, CIART, CIC, CIMAP1B, CIMAP3, CISH, CKMT2, CLCN5, CLCN6, CLCN7, CLDN1, CLDN11, CLDN14, CLDN23, CLEC3B, CLGN, CLIP1, CLIP3, CLIP4, CLMN, CLN8, CLSTN3, CLU, CMPK2, CNIH3, CNN1, CNNM2, CNOT12, CNOT4, CNP, CNTNAP1, COBLL1, COG5, COL14A1, COL16A1, COL18A1, COL1A2, COL21A1, COL24A1, COL27A1, COL3A1, COL4A4, COL5A1, COL5A3, COL6A1, COL6A2, COL8A2, COLEC12, COMMD6, COMP, COPZ2, COQ8A, COQ8B, CORO2B, COX19, CPE, CPEB1, CPNE5, CPQ, CPT1B, CPXM2, CPZ, CRABP2, CREB3L1, CREBBP, CREBRF, CREG1, CRTC1, CRTC3, CRY2, CRYAB, CRYM, CSDC2, CSF1, CST3, CST5, CT47A11, CTF1, CTHRC1, CTSA, CTSD, CTSF, CTSH, CTSK, CTSO, CTTNBP2, CTXN1, CUX1, CXCL12, CXCL16, CXXC5, CYB561A3, CYB561D1, CYB5B, CYB5D2, CYBRD1, CYLD, CYP21A2, CYP27A1, CYP2D6, CYP2U1, CYP3A7, CYP4V2, CYP51A1, CYRIA, CYS1, CYSTM1, DAB2, DAB2IP, DACT1, DACT3, DBNDD1, DBNDD2, DBNL, DBP, DCHS1, DCLK1, DCN, DCUN1D5, DDAH2, DDIT3, DDIT4L, DDR1, DDR2, DENND1A, DENND2A, DEPP1, DEPTOR, DGAT2, DHCR24, DHCR7, DHRS12, DHRS3, DHX58, DIO2, DIPK1A, DISP1, DMKN, DMTN, DNAAF19, DNAH1, DNAJB2, DNAJB9, DNAJC21, DNASE2, DNHD1, DNPEP, DOK5, DPP4, DPP7, DPT, DPYSL2, DPYSL3, DRAM1, DSP, DTWD1, DUSP16, DUSP22, DUSP8, DYNLT2, DYNLT4, DYRK2, EBF4, ECH1, ECM1, ECM2, EDNRA, EEIG1, EEIG2, EEPD1, EFCAB6, EFR3B, EGFLAM, EGR2, ELANE, ELN, ELOVL2, ELOVL3, ELOVL6, EMC10, EMILIN1, EML1, ENDOV, ENOX1, EPAS1, EPB41L1, EPDR1, EPHA4, EPHB2, EPHB3, EPHX1, EPHX2, EPS15, ERG28, ERICH5, ERMAP, ERN1, ERP29, ETV7, EVC, EXOC6, F10, F2RL2, FADS1, FADS2, FAIM2, FAM110B, FAM117B, FAM124A, FAM151B, FAM167B, FAM171A2, FAM178B, FAM20A, FAM20C, FAM228B, FAM229B, FAM76A, FAM8A1, FAM90A1, FANK1, FAP, FAXDC2, FBLN1, FBLN2, FBLN7, FBN2, FBRSL1, FBXL14, FBXL20, FBXO2, FBXO25, FBXO32, FBXO6, FCGBP, FCGR2A, FCGRT, FDCSP, FDFT1, FDPS, FGF7, FGF9, FGFBP3, FGFR1, FHOD3, FILIP1L, FKBP9, FLCN, FLRT2, FLRT3, FLYWCH1, FMNL1, FMO2, FMO3, FMOD, FNDC10, FNDC11, FNDC4, FNIP2, FOXA1, FOXC1, FOXF1, FOXF2, FOXI2, FOXO4, FOXP1, FOXS1, FRAS1, FRAT1, FRMPD3, FRY, FRZB, FST, FTHL17, FTL, FTMT, FUNDC2, FUT8, FXYD1, FYCO1, FZD4, FZD7, FZD8, G0S2, GAA, GAB1, GAB2, GABARAPL1, GABRB1, GADD45G, GAGE2B, GAL3ST4, GALNS, GALNT12, GALNT16, GARIN5A, GAS1, GASK1B, GBP2, GBP4, GCA, GCH1, GDF1, GDF6, GDPD5, GDPGP1, GEM, GFOD1, GFRA1, GGPS1, GGT1, GGTLC1, GGTLC2, GHR, GJA3, GKN1, GLB1, GLDN, GLIPR1L2, GLIPR2, GLIS2, GLP2R, GLS, GLT8D2, GNAZ, GNPTAB, GNPTG, GNS, GOLGA8R, GOLM2, GP1BB, GPC6, GPER1, GPNMB, GPR132, GPR137B, GPR146, GPR153, GPR155, GPR158, GPR162, GPR20, GPR32, GPRC5B, GPX4, GPX8, GRAMD4, GRHL1, GRIN3B, GRN, GSAP, GSN, GSTM2, GSTM5, GTF2IRD2, GTF2IRD2B, GUCA2B, GUCY1B1, GXYLT2, H2AC6, H2BC12, H2BC21, H4C8, H6PD, HAAO, HABP4, HAGH, HBP1, HCN3, HDAC5, HECTD2, HEG1, HERC5, HES6, HEXA, HHAT, HHIPL2, HIC1, HINT3, HIPK3, HIVEP1, HIVEP3, HLA-A, HLA-B, HLA-C, HLA-DMA, HLA-E, HLA-F, HLA-G, HLX, HMBOX1, HMCN1, HMGCR, HMGCS1, HOXC4, HOXC8, HPS1, HRH1, HSD11B1L, HSD11B2, HSD17B14, HSD17B6, HSD17B7, HSD3B7, HSPA1A, HSPB6, HSPB7, HSPB8, HTR2B, HTT, HUS1, ICAM1, IDH1, IDI1, IDO1, IDUA, IER5L, IFI27, IFI6, IFIH1, IFIT2, IFIT3, IFITM1, IFNAR1, IFT140, IGDCC4, IGFBP2, IGFBP3, IGFBP5, IGFBP6, IGIP, IGLL1, IGSF9B, IL13RA2, IL15RA, IL16, IL17D, IL17RD, IL18BP, IL1A, IL1B, IL1R1, IL21R, IL27, IL32, IL33, IL4I1, IL6, IL6ST, IL7, INHBE, INPP5D, INSIG1, INSR, INSYN1, INSYN2A, IQCE, IQCN, IRAG1, IRF2BP2, IRF7, IRF9, ISG20, ISLR, ISLR2, ISYNA1, ITGA11, ITGA7, ITGAM, ITGB8, ITIH4, ITM2B, ITPKB, ITPR1, IVD, JAG2, JAK3, JAM2, JAZF1, JCAD, JMY, JPH2, JUND, JUP, KAZALD1, KAZN, KBTBD13, KBTBD3, KCNA3, KCNC4, KCND3, KCNE3, KCNE4, KCNJ12, KCNJ18, KCNJ2, KCNJ8, KCNK12, KCNK6, KCNMA1, KCNN3, KCTD15, KDM6B, KDM7A, KDSR, KHDRBS3, KIAA0513, KIAA0930, KIAA1217, KIAA1549, KIAA1614, KIF16B, KIF26B, KIFC3, KIZ, KLC4, KLF1, KLF11, KLF3, KLF4, KLF5, KLHDC7B, KLHDC8B, KLHL21, KLHL24, KLHL41, KLHL5, KRTAP1-5, KRTAP2-1, KRTAP3-1, KRTAP5-10, LACC1, LAMA1, LAMA2, LAMA3, LAMA4, LAMA5, LAMP2, LAMP3, LARGE1, LARP6, LAT, LBH, LDAF1, LDB2, LDLR, LFNG, LGALS3BP, LGALSL, LGI4, LGMN, LGR4, LHFPL2, LHFPL6, LHPP, LIF, LIMS2, LITAF, LMBRD1, LMCD1, LMF1, LMOD1, LOC647264, LOXL1, LOXL4, LPIN1, LRIG1, LRIG2, LRIG3, LRMDA, LRP1, LRP10, LRP11, LRP3, LRRC15, LRRC24, LRRC26, LRRC27, LRRC32, LRRC4, LRRC66, LRRC73, LRRC75A, LRRC75B, LRRN2, LRRN3, LRRN4CL, LSAMP, LSS, LTBP2, LTBP3, LTBP4, LTC4S, LUM, LURAP1L, LXN, LY9, LY96, LYG1, LYNX1, LYRM9, LZTFL1, MACO1, MACROH2A2, MAF, MAFG, MAGEH1, MAGI2, MAMLD1, MAN1A1, MAN1C1, MAN2A2, MAN2B1, MAN2B2, MANBA, MANEAL, MANSC1, MAP1A, MAP1LC3B, MAP2K6, MAP3K7CL, MAP3K8, MAP6, MAPK10, MAPK11, MAPT, MARCHF2, MARCHF8, MARCHF9, MARVELD2, MATN2, MBD5, MBP, MCC, MCOLN2, MDK, MEDAG, MEF2D, MEGF6, MEGF8, MEGF9, MELTF, MEST, METRNL, MEX3B, MFAP2, MFAP4, MFAP5, MFGE8, MFHAS1, MGP, MIA3, MICOS10-NBL1, MID1, MIF4GD, MITF, MLXIP, MMAA, MMAB, MMP1, MMP11, MMP14, MMP2, MMP23B, MMP24, MMP3, MOB3C, MOSPD1, MOV10L1, MOXD1, MPV17L, MRC2, MRGPRF, MSC, MSH6, MSMO1, MST1, MTHFR, MTURN, MUC1, MUC2, MUSK, MVB12B, MVD, MVK, MX1, MX2, MXD1, MXI1, MXRA5, MYBPH, MYCL, MYH2, MYL5, MYLK, MYO1D, MYOC, MYOCD, MYOM1, MYOM2, N4BP2L2, NAALADL2, NAB1, NAGLU, NAMPT, NANOS3, NBEA, NCAM2, NDN, NDRG1, NDRG2, NEFL, NEFM, NEK11, NEU1, NEURL2, NFASC, NFATC4, NFE2, NFE2L1, NFIX, NHLRC3, NHS, NHSL3, NIBAN1, NIM1K, NIPAL4, NKAIN1, NKG7, NLGN4Y, NME5, NOX4, NOXA1, NPC2, NPDC1, NPR1, NR0B1, NR1D1, NR6A1, NRCAM, NRP2, NT5M, NTF3, NTM, NTN1, NTN3, NTN4, NTNG2, NUAK1, NUCB1, NUCB2, NUDT14, NUDT7, NUPR1, NXPH4, NYNRIN, OAS2, OBSCN, OLFM2, OLFML1, OLFML2A, OLFML2B, OLFML3, OPLAH, OPTN, OR10G2, OR6N1, ORAI3, ORMDL3, OS9, OSBPL2, OSBPL8, OSGIN1, OSR2, OTUD1, OVGP1, P2RX4, P2RX7, P4HA2, PACS2, PALM, PAMR1, PANX3, PARD3, PARD6A, PARP14, PARP9, PATL2, PAX3, PAX6, PAX8, PBX1, PBX3, PBXIP1, PCBP3, PCDH1, PCDH10, PCDH18, PCDHB11, PCDHB2, PCDHB8, PCDHGA8, PCK2, PCM1, PCNX2, PCOLCE, PCOLCE2, PCSK1, PCSK4, PCSK9, PCYOX1, PDE1C, PDE4DIP, PDE5A, PDE9A, PDGFA, PDGFD, PDGFRB, PDGFRL, PDK2, PDPN, PDXK, PDZRN3, PEAK1, PEBP4, PELI1, PELI2, PER2, PER3, PEX11G, PFKFB2, PGAP1, PGD, PGM5, PGPEP1, PHF1, PHYKPL, PIANP, PIERCE2, PIEZO2, PIGT, PIGZ, PIK3C2B, PIK3IP1, PIM1, PIR, PITX1, PITX2, PIWIL4, PJVK, PKD2, PKIB, PKIG, PKNOX2, PLA2G1B, PLA2G4C, PLAAT3, PLAAT4, PLAC9, PLAT, PLBD1, PLBD2, PLCB1, PLD3, PLEKHA4, PLEKHA6, PLEKHB1, PLEKHF1, PLEKHH2, PLIN4, PLPP1, PLPP3, PLPP7, PLSCR4, PLTP, PLXDC1, PLXDC2, PLXNA1, PLXNA4, PLXNB1, PLXNC1, PMEPA1, PMP22, PNMA5, PNMA6A, PNMA8A, PNPLA7, PNRC1, PODNL1, POPDC2, POSTN, POU6F1, PPARGC1B, PPFIA4, PPIC, PPL, PPP1R12B, PPP1R3B, PPP1R3C, PRDM2, PRICKLE1, PRKG1, PRNP, PROM2, PROS1, PRR19, PRR4, PRR5, PRRT2, PRSS12, PRSS35, PRSS56, PRUNE2, PRXL2A, PSAP, PSAT1, PTCHD4, PTGDS, PTGER1, PTGER3, PTGES, PTGFR, PTGFRN, PTHLH, PTK7, PTN, PTPRE, PTPRH, PTPRK, PTPRS, PWWP2B, PXMP4, PYGO1, PYROXD2, QPRT, QRICH2, QSOX1, RAB11FIP4, RAB22A, RAB30, RAB33A, RAB3IL1, RAB40B, RAB42, RAB7B, RAB9B, RALGDS, RAMP1, RARRES1, RARRES2, RASSF2, RASSF4, RASSF5, RBP1, RBPMS2, RCAN2, RDH10, RDH5, RECK, RELB, REV3L, RFTN2, RGMA, RGS11, RGS16, RHOBTB1, RHOD, RHOJ, RHOQ, RHOU, RHPN1, RIBC1, RIIAD1, RILP, RIMS3, RIPOR3, RIT2, RMDN2, RNASE4, RNASET2, RND3, RNF122, RNF130, RNF150, RNF157, RNF187, RNF207, RNF208, RNF24, RNPEPL1, ROR2, RPA1, RPS23, RPS24, RPS29, RPS6KA6, RRAGB, RRAGC, RSPO3, RTKN2, RTL5, RTP4, RUNX1, RUNX1T1, S100A7, S100P, S1PR2, SAMD12, SAMD14, SAMD9L, SAP30L, SARM1, SATB1, SAYSD1, SBSN, SC5D, SCAMP5, SCARA3, SCD, SCG5, SCN1B, SCN8A, SCN9A, SCPEP1, SCRG1, SDC3, SEC62, SEC63, SEL1L, SEL1L3, SELENOP, SEMA3B, SEMA3C, SEMA5A, SEPTIN14, SEPTIN6, SEPTIN8, SERF2, SERINC5, SERPINA3, SERPINE2, SERPINF1, SERPING1, SERTAD4, SESN2, SESN3, SETBP1, SEZ6L2, SFRP1, SGCA, SGCG, SGSM3, SH2B2, SH3BP5, SH3GL3, SH3PXD2A, SH3PXD2B, SH3RF2, SH3TC1, SH3YL1, SHC2, SHF, SHISAL1, SIAE, SIPA1L2, SIRPA, SIRT4, SIRT5, SLAMF9, SLC12A7, SLC12A8, SLC13A3, SLC15A3, SLC16A13, SLC16A2, SLC18B1, SLC1A1, SLC1A4, SLC1A7, SLC20A2, SLC22A1, SLC22A15, SLC22A23, SLC25A23, SLC25A27, SLC25A29, SLC25A37, SLC26A11, SLC27A1, SLC27A3, SLC29A4, SLC2A11, SLC2A6, SLC2A9, SLC36A1, SLC38A1, SLC39A8, SLC40A1, SLC43A2, SLC44A3, SLC45A4, SLC46A3, SLC47A1, SLC48A1, SLC49A3, SLC67A1, SLC6A9, SLC7A11, SLC7A14, SLC7A4, SLC7A7, SLC7A8, SLC8B1, SLC9A9, SLCO3A1, SLCO4A1, SLIT3, SMAD1, SMCO4, SMIM14, SMKR1, SMO, SMPDL3A, SNCA, SNED1, SNN, SNTB1, SNX13, SNX21, SNX29, SNX30, SNX9, SOBP, SOCS1, SOD2, SOD3, SOX4, SPARC, SPATA13, SPATA18, SPEG, SPINT2, SPIRE2, SPOCK1, SPPL3, SPRY1, SPSB1, SQLE, SQSTM1, SREBF2, SRMS, SSC5D, SSPN, ST3GAL1, ST3GAL5, ST3GAL6, ST6GAL1, ST6GALNAC5, STARD10, STARD5, STARD8, STAT2, STAT3, STAT5A, STAU2, STEAP2, STKLD1, STN1, STOM, STON1-GTF2A1L, STOX2, STRA6, SULF1, SULF2, SUMF1, SUSD6, SVEP1, SYBU, SYDE2, SYNC, SYNE1, SYNGR1, SYNPO, SYNPO2, SYPL2, SYT7, TACSTD2, TAMALIN, TAPBPL, TBC1D17, TBC1D20, TBC1D2B, TBX18, TBX19, TBX5, TCEA2, TCEA3, TCEANC, TCERG1L, TCF7L1, TCN2, TCP10L, TCP11L2, TCTN1, TDO2, TEF, TENM2, TENT5A, TENT5C, TESK1, TGFB3, TGFBR1, TGM2, THAP2, THAP8, THBS2, THBS3, THBS4, THEMIS2, THSD4, THY1, TIGD6, TIMM10B, TIMP1, TIMP2, TIMP3, TK2, TLE2, TLK1, TM7SF2, TMCC1, TMEM117, TMEM119, TMEM129, TMEM130, TMEM132A, TMEM140, TMEM150A, TMEM158, TMEM170B, TMEM174, TMEM176A, TMEM176B, TMEM198, TMEM217, TMEM225B, TMEM229B, TMEM253, TMEM26, TMEM35A, TMEM38A, TMEM47, TMEM59, TMEM8B, TMEM97, TMOD2, TMPRSS2, TMT1A, TMTC2, TMTC4, TMX4, TNC, TNFAIP2, TNFAIP6, TNFAIP8, TNFRSF11B, TNFRSF14, TNFRSF21, TNFRSF8, TNFSF10, TNFSF12, TNFSF13B, TNFSF14, TNNC2, TNS3, TNXB, TOGARAM1, TOLLIP, TP53I11, TP53INP1, TPBGL, TPD52L1, TPP1, TPRG1L, TPST1, TRANK1, TRAPPC6A, TRAPPC9, TREM2, TRIB3, TRIL, TRIM2, TRIM22, TRIM47, TRIM8, TRIQK, TRO, TRPC4, TRPC6, TSC22D1, TSHZ3, TSNAXIP1, TSPAN10, TSPAN11, TSPAN3, TSPAN8, TSPAN9, TSPO2, TTC21A, TTC28, TUB, TUSC1, TWSG1, TXNDC15, TXNIP, UAP1L1, UBA7, UBE2D4, UBL3, UBQLNL, UGT1A6, ULK1, ULK2, UNC5B, USP53, UST, UTS2B, VASH1, VASN, VAT1, VAT1L, VCAM1, VCX2, VEGFA, VEGFB, VEPH1, VGLL3, VIT, VLDLR, VPS37D, VSIG10L, VSIR, VTN, VWCE, VWF, WARS1, WBP1L, WBP2, WDR19, WFDC3, WFS1, WIPI2, WTAP, WWOX, XAF1, XPNPEP2, YAE1, YIPF4, YPEL2, YPEL3, YPEL5, ZBED3, ZBTB32, ZBTB44, ZBTB46, ZBTB47, ZCCHC14, ZCCHC2, ZCCHC24, ZCWPW1, ZDHHC14, ZDHHC17, ZDHHC3, ZFP14, ZFYVE1, ZHX2, ZMYND15, ZNF106, ZNF148, ZNF181, ZNF219, ZNF25, ZNF287, ZNF358, ZNF362, ZNF365, ZNF385A, ZNF425, ZNF436, ZNF503, ZNF521, ZNF624, ZNF652, ZNF658, ZNF667, ZNF688, ZNF703, ZNF706, ZNF805, ZNF821, ZNF862, ZNRF1, ZNRF2, ZSCAN31

Column: pone.0186584.s009.xls-6-c_x_0_5_in_PP-Unnamed_9
Caption: For example, tenascin XB, collagen XIV (α1), and matrix Gla proteins were markedly upregulated (**S4 Table**)  Genes down-regulated during smooth muscle differentiation.Genes whose expression levels were decreased by more than 50% in differentiated hBS11 cells are shown.(XLS)  Click here for additional data file
Genes (1882): AASS, ABCA8, ABCB9, ABCC3, ABCD3, ABCE1, ABHD11, ABI3, ABL2, ABLIM3, ABRACL, ACADSB, ACOT9, ACSL1, ACSM3, ACSS1, ACTG1, ACTR3, ACTRT3, ADAM8, ADAMTS1, ADAMTS3, ADAMTS4, ADAMTS6, ADAMTSL1, ADARB1, ADGRG1, ADGRG6, ADGRL4, ADIRF, ADISSP, ADK, ADRA1B, ADRA2C, ADRB2, ADSL, AFG1L, AFG2A, AFMID, AGFG2, AGMAT, AGO2, AHCTF1, AK5, AKAP19, ALCAM, ALDH4A1, ALG10, ALOX15B, ALPI, ALS2, ALYREF, AMD1, AMDHD1, ANAPC1, ANAPC15, ANGPTL4, ANKEF1, ANKHD1, ANKRD1, ANKRD18B, ANKRD28, ANKRD34A, ANKRD36B, ANKRD44, ANKRD52, ANLN, ANP32A, ANP32D, ANP32E, ANPEP, ANXA10, ANXA2, ANXA6, ANXA8L1, AOX1, AP1M2, AP1S3, APC2, APEX2, APOA1, APOBEC3B, APOBEC3F, APOO, AREG, ARHGAP11A, ARHGAP11B, ARHGAP18, ARHGAP19, ARHGAP22, ARHGAP27, ARHGDIB, ARHGEF26, ARHGEF28, ARHGEF39, ARID1B, ARL6IP1, ARL9, ARMC8, ASAH2, ASB1, ASB10, ASF1B, ASL, ASPHD1, ASPM, ATAD2, ATAD3A, ATAD3B, ATAD3C, ATAD5, ATIC, ATL3, ATOH8, ATP1B1, ATP5F1B, ATP5MC1, ATP5MC3, ATP6V1G3, ATP8A2, ATRIP, ATXN2, ATXN7L1, AUNIP, AURKA, AURKAIP1, AURKB, AVL9, AXL, B3GNT5, BAG3, BAIAP2L1, BAIAP2L2, BARD1, BARHL1, BATF, BATF3, BAX, BAZ1A, BCAP29, BCAR1, BCCIP, BCL2L12, BCL2L13, BCOR, BCS1L, BDH1, BEX1, BIRC2, BIRC3, BIRC5, BLID, BLK, BLM, BMAL2, BNIP3, BOLA2B, BOLA3, BOP1, BORA, BORCS8, BRCA1, BRCA2, BRCC3, BRI3BP, BRIP1, BTBD7, BUB1, BUB1B, BUB3, BYSL, BZW1, BZW2, C10orf90, C12orf60, C12orf75, C18orf54, C1QBP, C21orf58, C2CD2, C3orf52, C4orf33, C5orf34, C6orf163, C8orf88, C9orf40, CA13, CACNG6, CACYBP, CALHM6, CALM3, CALML3, CALML4, CAMKMT, CAP1, CAPN15, CARD16, CARMIL1, CASP10, CAV1, CAV2, CAV3, CAVIN2, CBX3, CBX5, CCBE1, CCDC134, CCDC136, CCDC137, CCDC138, CCDC15, CCDC150, CCDC152, CCDC18, CCDC181, CCDC185, CCDC190, CCDC34, CCDC77, CCDC86, CCDC88B, CCDC89, CCL13, CCL28, CCL8, CCN1, CCN2, CCNA2, CCNB1, CCNB2, CCND3, CCNE2, CCNF, CCNYL1, CCR7, CCT2, CCT3, CCT4, CCT6A, CCT7, CCT8, CD163, CD163L1, CD164L2, CD200, CD274, CD7, CDA, CDC20, CDC25A, CDC25C, CDC37, CDC42, CDC42EP3, CDC45, CDC6, CDC7, CDCA2, CDCA3, CDCA4, CDCA5, CDCA7, CDCA7L, CDCA8, CDH4, CDK1, CDK15, CDK2, CDK6, CDKN3, CDT1, CEACAM1, CEACAM20, CEMIP2, CEND1, CENPA, CENPE, CENPF, CENPH, CENPI, CENPK, CENPL, CENPM, CENPN, CENPO, CENPP, CENPQ, CENPU, CENPV, CENPW, CEP128, CEP131, CEP152, CEP250, CEP43, CEP55, CEP57L1, CEP70, CEP72, CEP78, CEP97, CFAP20DC, CFAP251, CFAP45, CFL1, CGAS, CHAC2, CHAF1A, CHAF1B, CHCHD10, CHCHD7, CHD1L, CHEK1, CHEK2, CHML, CHRNA10, CHRNA5, CHST7, CHTF18, CIT, CITED2, CITED4, CKAP2, CKAP2L, CKS1B, CKS2, CLASP1, CLASP2, CLDN7, CLEC14A, CLEC16A, CLEC2D, CLIC1, CLIC4, CLIC5, CLN6, CLPB, CLSPN, CMC2, CMSS1, CMTM8, CNKSR3, CNTRL, COL13A1, COL4A6, COL7A1, COQ2, COQ3, CORO2A, COTL1, COX11, COX15, COX20, COX8A, CPA3, CPAP, CPED1, CPNE7, CRACR2A, CREB3L2, CREM, CRIP1, CRISPLD2, CRLF1, CRPPA, CRYZL1, CSE1L, CSF1R, CSGALNACT1, CSTF2, CSTF3, CTNNAL1, CTPS1, CTPS2, CTRL, CTSC, CTSV, CTSZ, CUL4B, CXCL5, CXCL8, CXorf38, CYB5R5, CYBA, CYC1, CYCS, CYP1A1, CYP2S1, CYRIB, DARS2, DAW1, DAZAP1, DBF4, DBF4B, DCBLD2, DCTPP1, DCXR, DDAH1, DDIAS, DDX10, DDX11, DDX21, DDX31, DDX39A, DDX39B, DDX51, DDX56, DECR2, DEF6, DEF8, DENND3, DEPDC1, DEPDC1B, DERA, DGKB, DGLUCY, DHFR, DHODH, DHRS11, DIAPH3, DIP2A, DIRAS3, DIS3L, DKC1, DKK1, DLGAP5, DLL3, DLX1, DLX2, DNA2, DNAJB4, DNAJC22, DNAJC5, DNAJC9, DNAL1, DNER, DNM1L, DNMT1, DNMT3A, DNMT3B, DOCK2, DOCK9, DONSON, DOT1L, DPH3, DPY19L1, DPYD, DRAP1, DSCC1, DSN1, DTL, DTYMK, DUS2, DUS4L, DUSP1, DUSP10, DUSP2, DUSP23, DUSP5, DYNLL2, DYNLT1, E2F1, E2F2, E2F7, E2F8, EBNA1BP2, EBPL, ECD, ECE2, ECT2, EDARADD, EDN1, EEF1A2, EEF1E1, EFNB2, EFTUD2, EID3, EIF2B2, EIF2B3, EIF3D, EIF4A1, EIF4E, EIF5A, EIF6, ELOA, ELOB, EMC9, EME1, EMG1, EMP1, ENDOD1, ENDOG, ENO1, ENSA, EPB41L5, EPOP, EPS8, EPS8L1, EPSTI1, ERBB2, ERCC2, ERCC6L, ERGIC1, ERI2, ERO1A, ERVMER34-1, ESAM, ESCO2, ESPL1, ETNK1, ETNK2, ETV4, EVA1C, EVI2B, EWSR1, EXO1, EXOC7, EXOSC2, EXOSC3, EXOSC5, EXOSC9, EZH2, EZR, F12, F2R, F3, FABP5, FAM110A, FAM111B, FAM162B, FAM167A, FAM177A1, FAM216A, FAM241A, FAM24B, FAM91A1, FANCA, FANCB, FANCD2, FANCE, FANCG, FANCI, FANCL, FANCM, FARSA, FARSB, FASTKD1, FASTKD4, FAT4, FBL, FBXO3, FBXO43, FBXO5, FCHO1, FEN1, FEZ2, FGD4, FGF1, FGF5, FHOD1, FIGNL1, FIRRM, FITM2, FJX1, FKBP11, FKBP1A, FKBP1B, FKBP3, FKBP4, FKBP5, FLI1, FLNC, FLVCR1, FLVCR2, FOSL1, FOXC2, FOXG1, FOXL2, FOXM1, FOXO1, FPR1, FPR3, FRMD3, FRMD4A, FRMPD4, FRYL, FSD1, FSTL3, FTSJ3, FUBP1, FUOM, FUS, G2E3, GABBR2, GABPB1, GADD45B, GADD45GIP1, GAGE7, GAL, GALE, GALNT15, GALNT5, GAPDH, GART, GAS2L2, GAS2L3, GATA2, GATC, GATD1, GCDH, GCNT1, GEMIN4, GEMIN5, GEMIN6, GEN1, GGCT, GGH, GGT5, GINS1, GINS2, GINS3, GINS4, GIT2, GK, GK3, GK5, GLDC, GLIPR1, GLIS1, GLRX3, GMFB, GMFG, GMNN, GMPPB, GMPS, GNAS, GNG11, GNGT2, GOLGA3, GOT2, GPAM, GPATCH4, GPD2, GPR107, GPR19, GPR39, GPR4, GPRC5A, GPSM1, GPSM2, GRAMD1C, GRB14, GRIK2, GRIP2, GRPEL1, GRWD1, GSG1, GSPT1, GSTCD, GSTO2, GTF2A2, GTF2H3, GTF3C3, GTF3C6, GTPBP4, GTSE1, GYS1, H1-1, H1-3, H1-4, H1-5, H2AC11, H2AC12, H2AC13, H2AC14, H2AC15, H2AC16, H2AC17, H2AC20, H2AC4, H2AC6, H2AX, H2AZ1, H2AZ2, H2BC11, H2BC21, H3C10, H3C11, H3C12, H3C13, H3C15, H3C2, H3C4, H3C6, H3C7, H3C8, H4C1, H4C13, H4C16, H4C2, H4C3, H4C4, HACD1, HAS1, HAS2, HASPIN, HAT1, HAUS1, HAUS2, HAUS5, HAUS6, HAUS8, HBEGF, HCLS1, HDAC6, HDX, HELB, HELLS, HEMK1, HERC4, HGF, HHIP, HIF3A, HIGD1A, HIP1, HIP1R, HIPK2, HJURP, HLA-DPB1, HMBS, HMGA1, HMGA2, HMGB1, HMGB2, HMGB3, HMGN2, HMGN3, HMMR, HMSD, HNRNPA2B1, HNRNPA3, HNRNPAB, HNRNPC, HNRNPCL1, HNRNPD, HNRNPH1, HNRNPH3, HNRNPL, HNRNPM, HNRNPU, HOPX, HOXC12, HOXC13, HPD, HPDL, HPRT1, HPSE, HRAS, HRCT1, HROB, HS1BP3, HS3ST3A1, HSBP1L1, HSP90AA1, HSPD1, HSPE1, HTATIP2, HTR7, HYI, HYLS1, ICAM2, ID1, ID3, ID4, IDH3A, IFT25, IFT27, IFT56, IFT81, IGF2, IGF2BP3, IGFBP1, IKZF2, IL11, IL1RAP, IL1RN, IL24, IL33R, IL6R, IL7R, ILF3, IMMP1L, IMMT, IMP4, IMPA1, INA, INCENP, INF2, ING5, INHBB, INO80C, INPP4B, INPP5F, INSYN2B, INTS13, INTS6, IP6K3, IPO4, IQCE, IQCN, IQGAP3, IRAK3, IRS1, IRX3, ITGA10, ITGA2, ITGA3, ITGA4, ITGA5, ITGA6, ITGB3, ITPKA, ITPRIP, ITPRIPL1, ITSN1, IVD, JPT1, JRK, KARS1, KCNAB2, KCNAB3, KCNG1, KCNIP3, KCNRG, KCTD12, KCTD14, KCTD3, KHSRP, KIAA0586, KIAA1549L, KIF11, KIF14, KIF15, KIF16B, KIF18A, KIF20A, KIF20B, KIF22, KIF23, KIF24, KIF2C, KIF4A, KIFC1, KIRREL3, KISS1, KLF12, KLHL7, KNL1, KNSTRN, KNTC1, KPNA2, KRABD1, KRT7, KRT80, KRT83, KRT86, KRTAP19-5, KRTAP2-3, KRTAP6-2, KYAT1, L2HGDH, LACTB, LAMA4, LAMC2, LARP4, LAS1L, LAT2, LBHD1, LCE3A, LCE6A, LCTL, LDHA, LEAP2, LEPR, LEPROT, LETM1, LETM2, LGALS8, LHPP, LHX1, LIG1, LILRB3, LIN9, LLPH, LMNB1, LMNB2, LMO3, LMTK2, LOC389831, LPAR3, LPIN3, LPXN, LRPPRC, LRR1, LRRC3, LRRC34, LRRC38, LRRC40, LRRC59, LRRC8C, LRRFIP2, LRWD1, LSM2, LSM3, LSM4, LSM5, LSR, LTBP1, LTN1, LTV1, LUC7L3, LY6D, LY6G5B, LY6K, LYAR, LYL1, LYPD1, LYPLA1, MACIR, MAD2L1, MALL, MAMDC2, MAN2C1, MAOA, MAP2, MAP3K14, MAP3K9, MAP4K2, MAP7D3, MAPK13, MAPK1IP1L, MARCHF4, MASTL, MATN3, MAVS, MBOAT1, MBOAT7, MCAM, MCCC2, MCFD2, MCM10, MCM2, MCM3, MCM4, MCM5, MCM6, MCM7, MCM8, MDFI, MDN1, MECOM, MED23, MELK, MET, METAP1, METAP1D, METTL3, METTL5, MGME1, MICAL3, MILR1, MINDY4, MIOS, MIS18A, MIS18BP1, MIX23, MKI67, MKKS, MLKL, MLLT10, MLPH, MLX, MMACHC, MMD, MMS22L, MND1, MNS1, MOK, MORF4L2, MORN1, MPHOSPH9, MPP1, MPP3, MPP4, MPRIP, MPV17, MRE11, MRI1, MRM1, MRPL1, MRPL12, MRPL15, MRPL19, MRPL28, MRPL35, MRPL37, MRPL39, MRPL52, MRPS12, MRPS17, MRPS2, MRPS28, MRPS7, MRTO4, MSANTD3, MSH2, MSH5, MSI2, MSN, MSTO1, MT1A, MT1B, MT1E, MT1F, MT1G, MT1HL1, MT1M, MT1X, MT2A, MTBP, MTFP1, MTFR2, MTHFD1, MTMR1, MTRF1L, MXD3, MYBL1, MYBL2, MYCBP, MYO16, MYO19, MYO3A, MYOZ3, MYPN, MYZAP, MZT1, NAA35, NAA50, NABP1, NACC2, NAGS, NANS, NAP1L4, NAV1, NAV2, NCAPD2, NCAPD3, NCAPG, NCAPG2, NCAPH, NCAPH2, NCEH1, NDC1, NDC80, NDRG4, NDUFAF4, NDUFV3, NECTIN1, NECTIN3, NEDD4, NEDD9, NEFH, NEIL3, NEK2, NET1, NETO2, NF2, NGEF, NHP2, NIN, NIPAL3, NIPSNAP3A, NLE1, NLN, NLRP3, NOC2L, NOC3L, NOCT, NOL12, NOL9, NOLC1, NOP16, NOP2, NOP56, NOP58, NOPCHAP1, NOSTRIN, NOTCH4, NOVA1, NOX4, NPAS1, NPM1, NPR3, NPTX1, NPW, NPY, NQO1, NR1I3, NRARP, NRAS, NRG1, NRGN, NRIP3, NSD2, NSL1, NSUN2, NT5E, NTMT1, NUAK2, NUCLEOLIN, NUDC, NUDT1, NUDT15, NUDT21, NUF2, NUP107, NUP133, NUP155, NUP205, NUP35, NUP37, NUP43, NUP50, NUP58, NUP85, NUP88, NUP93, NUSAP1, OASL, OBSCN, ODAD1, ODC1, ODF2, OGFRL1, OIP5, OLA1, OPA1, ORC1, ORC2, ORC6, ORMDL2, OSTF1, OXCT1, OXCT2, OXR1, OXSR1, OXTR, PA2G4, PACRGL, PAFAH1B1, PAFAH1B2, PAICS, PAK1, PALS1, PAPPA, PAQR3, PAQR4, PARN, PARP1, PARPBP, PASK, PAXBP1, PBK, PBX4, PCDH9, PCDHGA3, PCGF5, PCID2, PCLAF, PCMT1, PCNA, PCNX4, PDCD2L, PDE2A, PDE4B, PDE4D, PDE7B, PDE8B, PDHA1, PDK3, PDLIM3, PDLIM5, PDSS1, PECR, PEG10, PENK, PER1, PF4, PFAS, PFDN6, PFKFB4, PFKP, PFN1, PGAM1, PGAM5, PGF, PGK1, PGM2, PHACTR2, PHB1, PHF19, PHF6, PHLDA1, PHLDA2, PHLPP2, PIAS2, PIAS3, PIF1, PIGL, PIK3CB, PIKFYVE, PIM2, PIMREG, PINX1, PIP4K2B, PISD, PITPNC1, PITRM1, PKMYT1, PKN3, PLA2G4A, PLAC8, PLAGL1, PLAUR, PLCB2, PLCB4, PLCXD1, PLEK2, PLEKHA2, PLEKHA7, PLEKHB2, PLEKHG4, PLEKHN1, PLK1, PLK2, PLK4, PLOD2, PLP2, PLPP7, PLXNA2, PMEL, PMFBP1, PMPCA, PNP, PNPT1, POC1A, PODXL, POFUT1, POLA1, POLA2, POLD1, POLE, POLE2, POLQ, POLR1G, POLR2D, POLR2H, POLR3G, POLR3K, POP1, POTEI, POTEM, PPARG, PPAT, PPIF, PPIH, PPM1F, PPME1, PPP1R14B, PPP1R1C, PPP2R1B, PRC1, PREX1, PRIM1, PRIM2, PRKACB, PRKAG2, PRKAR1B, PRKCH, PRKDC, PRMT5, PROCR, PROSER2, PRPF38A, PRPF4, PRPS2, PRR11, PRR16, PRR32, PRR5L, PRR7, PRSS3, PRTFDC1, PSCA, PSD4, PSMC3, PSMC3IP, PSMD12, PSMD2, PSMG1, PSMG4, PSRC1, PTBP1, PTCD3, PTGER2, PTGER4, PTGES3, PTGS1, PTGS2, PTMA, PTPN2, PTPRF, PTPRQ, PTPRS, PTTG1, PTTG2, PUDP, PUS7, PVR, PWP2, PXMP2, PXMP4, PYCARD, PYCR3, PYGB, QTGAL, R3HDM1, RAB38, RAB3B, RAC2, RAC3, RACGAP1, RAD18, RAD51, RAD51AP1, RAD51C, RAD54B, RAD54L, RAET1E, RAI14, RAN, RANBP1, RANGAP1, RASD1, RASGRF2, RASIP1, RASL11A, RASL11B, RBBP5, RBFA, RBL1, RBM14, RBM18, RBM28, RBM3, RBM33, RBM8A, RBMX, RBP4, RCAN3, RCC1, RCL1, RDM1, RDX, RECQL4, RECQL5, REEP4, REEP6, RELL1, RELT, REPS1, RFC2, RFC3, RFC4, RFC5, RFLNA, RFWD3, RFX8, RGN, RGS20, RGS4, RGS5, RHBDL2, RIBC2, RIN1, RMI1, RMI2, RNASEH1, RNASEH2A, RNF126, RNF138, RNF144A, RNF212, RNF38, RNFT2, ROBO4, RPA1, RPA3, RPE, RPF2, RPGR, RPL22L1, RPL27A, RPL32, RPL36A-HNRNPH2, RPL39L, RPP40, RPRD1A, RPS21, RPS26, RPS6, RPS6KA1, RPS6KA2, RRM1, RRM2, RRP12, RRP15, RRP7A, RRS1, RTEL1, RTL3, RTN1, RTN4IP1, RTTN, RUMY1, RUMY4, RUNX2, RUVBL1, RUVBL2, S100A2, SAA1, SAAL1, SACK1D, SACK1G, SACS, SALL1, SAMD11, SAPCD1, SAPCD2, SAR1A, SARDH, SASS6, SAT1, SBSPON, SCG2, SCLT1, SCLY, SDF2L1, SDHAF4, SEC13, SEC14L1, SEC14L2, SELENOW, SEMA3F, SEMA7A, SEPHS1, SERBP1, SERPINA1, SERPINB2, SERPINB7, SERPINE1, SETD3, SFN, SFPQ, SFXN1, SFXN2, SGO1, SGO2, SH2D1A, SH3RF1, SH3RF3, SHCBP1, SHLD1, SHMT1, SHPK, SHROOM2, SIKE1, SIM2, SIMC1, SINHCAF, SKA1, SKA2, SKA3, SKP2, SLC13A3, SLC16A3, SLC17A9, SLC19A1, SLC19A2, SLC20A1, SLC25A10, SLC25A15, SLC25A5, SLC26A6, SLC35D1, SLC35F2, SLC35F3, SLC37A2, SLC39A10, SLC44A1, SLC45A3, SLC6A15, SLC71A2, SLC7A2, SLC8A1, SLC9D1, SLF1, SLF2, SLIRP, SLX9, SMAGP, SMAP2, SMC1A, SMC2, SMC4, SMIM3, SMIM43, SMIM7, SMN2, SMOC1, SMS, SMTN, SMUG1, SMYD2, SNAI1, SNAI2, SNAPC1, SNRNP25, SNRNP70, SNRPA, SNRPA1, SNRPB, SNRPC, SNRPD1, SNRPD3, SNRPE, SNRPF, SNRPG, SNX5, SNX8, SOCS2, SORD, SORT1, SOX13, SP100, SP140, SPA17, SPAAR, SPAG5, SPATA24, SPC24, SPC25, SPCS3, SPDL1, SPHK1, SPOCD1, SPOCK3, SPRY2, SPRY4, SPRYD4, SPRYD7, SPTLC3, SRGN, SRPK1, SRRT, SRSF1, SRSF2, SRSF3, SRSF7, SSB, SSH1, SSH2, SSR1, SSRP1, SSTR1, ST6GALNAC3, STAG3, STAMBPL1, STARD13, STC1, STEAP3, STIL, STIP1, STK17B, STK26, STK32C, STMN1, STMN2, STN1, STPG1, STRAP, STRIP2, STXBP2, STXBP5, SUFU, SUSD2, SUV39H1, SUV39H2, SYAP1, SYCE2, SYNCRIP, SYT1, SYT15, SYTL3, SYTL4, TACC3, TAF4B, TAF5L, TAF7L, TAF8, TAF9, TAF9B, TARDBP, TBC1D1, TBC1D31, TBC1D4, TBX3, TBXAS1, TCAF2, TCEAL1, TCEAL2, TCEAL4, TCEAL5, TCEAL6, TCERG1, TCF15, TCF19, TCOF1, TCP1, TDP1, TEDC1, TEDC2, TELO2, TENT5B, TET2, TEX30, TFAM, TFB1M, TFDP1, TFPI, TFPI2, TGFB2, TGFBR2, TGM2, THBS1, THOC3, THOP1, TIAM2, TICRR, TIGD7, TIMCC, TIMELESS, TIMM10, TIMM17A, TIMM50, TIMM8A, TIMP4, TIPARP, TIPE3, TIPIN, TIRAP, TJP2, TK1, TLR4, TM4SF1, TMC4, TMEFF2, TMEM100, TMEM102, TMEM106A, TMEM107, TMEM141, TMEM164, TMEM167B, TMEM177, TMEM178A, TMEM204, TMEM245, TMEM256, TMEM52, TMEM89, TMPO, TMSB15A, TMSB15B, TMTC1, TNFRSF10A, TNFRSF10D, TNIK, TNNT1, TNS4, TOE1, TOM1L2, TOMM22, TOMM40, TONSL, TOP1, TOP2A, TOX, TOX2, TPI1, TPM1, TPM3, TPX2, TRA2B, TRAIP, TRAP1, TRAPPC10, TRDMT1, TRIM11, TRIM28, TRIM58, TRIM59, TRIM7, TRIP13, TRMT1, TRMT5, TRMT6, TRNP1, TROAP, TSC22D3, TSGA10, TSLIG3B, TSPAN13, TSPY10, TSPY3, TTC32, TTF2, TTK, TTLL12, TTLL5, TTPAL, TUBA1A, TUBA1B, TUBA1C, TUBA3C, TUBA4A, TUBB, TUBB2A, TUBB3, TUBB4B, TUBB6, TUBB8, TUBG1, TUBG2, TUBGCP3, TUBGCP4, TWIST1, TWIST2, TXNRD2, TYMS, UAP1, UBAP2, UBASH3B, UBE2A, UBE2C, UBE2L3, UBE2NL, UBE2S, UBE2T, UBE3D, UBR4, UCHL5, UCK2, UCN2, UFM1, UHMK1, UHRF1, ULBP1, ULBP3, UMPS, UQCC3, UQCRC1, URB1, USB1, USP10, UTP20, UVSSA, VAMP8, VARS1, VBP1, VDAC1, VGF, VIT, VMA21, VPS33A, VRK1, VRK2, VWA5A, VWA8, WBP4, WDFY2, WDFY3, WDHD1, WDR1, WDR3, WDR4, WDR54, WDR62, WDR75, WDR76, WDR77, WIPF1, WNK4, WNT5A, WRAP53, WT1, WWC1, WWTR1, XDH, XPO1, XPO4, XRCC2, XRCC3, XRCC4, XRCC5, XTBD1, YDJC, YLPM1, YRDC, YWHAE, ZBTB16, ZBTB24, ZCCHC7, ZDHHC12, ZDHHC23, ZFP36, ZFYVE28, ZG16B, ZGRF1, ZHX1-C8orf76, ZIK1, ZMYM1, ZMYND8, ZNF185, ZNF215, ZNF22, ZNF239, ZNF267, ZNF274, ZNF280D, ZNF296, ZNF316, ZNF430, ZNF44, ZNF480, ZNF485, ZNF492, ZNF544, ZNF551, ZNF560, ZNF586, ZNF607, ZNF626, ZNF655, ZNF682, ZNF684, ZNF695, ZNF7, ZNF726, ZNF75A, ZNF789, ZNF814, ZNF850, ZNF93, ZNG1E, ZNRD2, ZP1, ZPR1, ZSCAN2, ZWILCH, ZWINT, ZYG11A
